Paper: PMC9436145
Gene lists read by software from the paper's tables and supplementary files (Rummagene). Names were converted to human gene symbols, whatever the organism studied; row order is not kept.

Column: ppat.1010776.s012.xlsx-Comp_NR-ProteinList_dNSAF-Unnamed_2
Caption: localized to CEN2 containing structures (e.g., the centrioles, peripheral annuli, and the basal complex) (**S1 Table**)  List of proteins identified in MudPIT analysis of immunoprecipitation using GFP-Trap and lysate from a eGFP-CEN2 knock-in parasite line [55].(XLSX)  Click here for additional data file
Genes (342): GADD45GIP1, CAVIN3, CTBP2, PRPF8, TUBB6, RPLP2, SLC25A5, ZDBF2, SVIL, ZNF610, HNRNPA2B1, P4HB, CD207, RPL31, H1-5, CSTA, ALDOA, CHD9, SSR1, EMILIN1, ANXA1, H2AC6, RPS18, RPL11, RPS13, GSN, CAVIN1, SYNCRIP, ATP5PF, SENP1, TMOD2, ACTBL2, SNRPD2, MYO18B, TPM3, SIRT1, SSBP1, LGALS7, H2AX, PHB1, NES, RPL13, SRSF2, MYO1C, RPL10, H2AZ1, SSR3, DDX17, RPL36, LDHA, SRSF7, H2BC18, KPRP, S100A7, FLNA, GAPDH, HDAC1, HSPA6, H1-2, SDCBP, COL6A2, ATP5F1B, SNRPD1, NXF1, PFN1, HNRNPD, CDH2, COL1A1, ITLN1, MMP1, LYZ, HP1BP3, KPLCE, ARPC4, LMNA, RCN2, RPS10-NUDT3, RPLP1, RUVBL1, H3-4, RBMX, ARG1, MYO1D, HSPA8, RPN1, COL1A2, PCBP2, ARPC2, NAV1, COL4A2, ARPC5L, LGALS1, AGL, GNAI2, RPL14, TGM3, EIF4A1, RPL29, RPL9, HMGA1, PINX1, CTBP1, VIM, TXN, SLIRP, CALM2, NEFH, HNRNPK, RPL35A, BLMH, TENM3, YBX3, TUBA1B, KCP, CKAP4, TNC, RPS20, REV1, RACK1, RPL24, GATAD2B, ICAM1, ZC3H7A, PHB2, RPSA, RPS26, COL6A1, NOP10, RPL23A, SNX3, B2M, RPS19, ANXA2, DSG1, MFN1, PABPC4, INS-IGF2, ASPH, MYL6, RPL28, ZNF711, VPS33B, COL8A1, SFPQ, RPS15A, SRP9, PCBP1, SEMA5A, ATP5MG, ENO1, TMOD3, H4C16, FAU, RPS29, RPL30, GABBR1, PRDX4, SSR4, S100A4, RPS15, FLNC, ATP5F1A, RPS14, RPL12, CCT2, JUP, MYO1B, SBSN, ARPC3, FECH, RPS4X, MIF, MARCKS, TUBB2A, RPL21, RPS9, DSC1, RPL27, VAPB, PLEC, POLDIP2, PRKCSH, RPS6, RPL23, UGCG, RPS3, HSPE1-MOB4, ARPC5, RPL27A, AIFM1, ADAMTSL3, PRDX6, NPM1, TGM2, PSMC2, CTSB, HNRNPM, ARPC1B, LMNB1, RUVBL2, H1-10, FABP5, DCD, TUBB3, CHMP2B, RPL8, GPNMB, DTNA, FN1, PIP, HSP90B1, RCN1, MNT, PSMC3, CENPH, RBM39, RPL7, HDAC2, MED26, SERPINH1, PROC, HADHA, HSPD1, CETN2, HNRNPAB, HYOU1, ACTR2, DHX9, CAPZA1, RPS27, EEF1D, MVP, SLC25A6, ATP6V1C1, COL6A3, HSPA9, ATP5PO, HSPB1, RXRG, H2BC17, MYL12A, SP100, GAR1, MBD2, HADHB, ZNF324B, RBBP7, HBB, MTA1, SERBP1, RPL6, DSP, CASP14, COL17A1, MYL9, RPL4, HNRNPH1, SNRPA1, RPL18, HNRNPC, KMT2B, APOC3, PKM, DLST, HNRNPU, NOL8, ACTB, PTGS2, ACTN4, TMEM263, MYH10, AHNAK, ANXA5, LRRFIP1, HSP90AA1, RAPGEF6, PRSS3, ACTR3, RPS24, ERP44, TUBB4B, PCOLCE, RPS16, KIF2C, ATP5PD, RPS7, MTA2, LMNB2, TRIM14, HSP90AB1, RPL3, EEF1A1, RPS11, H1-0, VCPIP1, RBBP4, CALU, IQGAP1, TUBB, S100A8, MATR3, BAG2, ZYX, SLC25A3, RASD2, STEEP1, RTN4, PLCB3, RCN3, DBN1, TPM4, ACTA1, CLTC, RPS3A, RPS2, HNRNPR, RRBP1, RPS28, RPS17, RPS25, SOD2, HNRNPA1, LANCL1, MYH9, CALD1, H2AC18, CIAO3, NT5C1B, CDSN, SNRPF, CFH, SERPINE2, SNRPN, LCN1, CALML5, CHTOP, RPL7A, ZC3H7B, CHD4, FARP1, LASP1, RAB1A
